Gene lists read by software from the paper's tables and supplementary files (Rummagene). Names were converted to human gene symbols, whatever the organism studied; row order is not kept.

Genes (5): CD274, HLA-E, LDHA, PFKP, PKM
Column: iovs-65-3-37_s005.xlsx-Sheet1-Table_S1_qPCR_primer_sequences

Paper: PMC10981435
